Paper: PMC12529310
Gene lists read by software from the paper's tables and supplementary files (Rummagene). Names were converted to human gene symbols, whatever the organism studied; row order is not kept.

Column: Table2.xlsx-Sheet1-node1
Genes (17): BANF1, BET1, BOLA1, CD180, CD79B, CHURC1-FNTB, COA3, CXCR5, DYRK4, FNTB, HGH1, ICAM2, MRPL27, MRPL52, NDUFAF3, PNP, SNRNP25

Column: Table2.xlsx-Sheet1-node2
Genes (21): CD79B, COA3, CXCR5, DYNLL1, FNTB, ICAM2, ITGAE, LPAR5, MRPL27, MRPL52, MTERF3, NDUFAF3, NDUFC1, PCGF1, RPP25, SNRNP25, UQCC3, VAMP8, VPREB3, ZNF593, ZNF691
